Paper: PMC3765307
Source: Rummagene, which extracts columns of genes from supplementary tables. Genes are given as human symbols even where the study used another organism, and not in the table's order.

Column: pone.0073452.nxml--Gene; pone.0073452.pdf-0-Gene
Caption: potential amplification of contaminating genomic DNA. Oligos were used at 200 to 300 nM (**Table 1**)  Primer sequences used for qPCRAgRPBDNFCARTGFAPIL1βIL6MC4-RNPYOb-RbOrexinPOMCPTP-1BSOCS3STAT3TNFαTRH36b4
Genes (10): SOCS3, CARTPT, POMC, STAT3, GFAP, TRH, NPY, IL6, MC4R, BDNF
